Paper: PMC6694630 (part 2 of 7)
Source: Rummagene, which extracts columns of genes from supplementary tables. Genes are given as human symbols even where the study used another organism, and not in the table's order.

Column: 13287_2019_1370_MOESM12_ESM.xlsx-P4-Unnamed_4; 13287_2019_1370_MOESM13_ESM.xlsx-FBS_ASCs-Unnamed_13
Genes (214): FAABTP BCHE BMPER CAVIN2 IL1A SERPINE2 COMP RAPH1 KIRREL3 ALCAM CLDN11 ADGRD1 ANKRD37 AFAP1 ADAM10 LACC1 GAMT KRT14 ZNF404 SPR ASAP2 GSDME ABCA9 PPL BAMBI ATP8B1 CRLF1 MOXD1 FNIP2 SERPINB2 AHNAK2 KCTD16 TNXB STARD5 MAP1LC3C RGS7BP PAPSS2 SBSPON NRK CCND1 NT5E HAPLN1 ST3GAL5 NALCN KRTAP1-5 RRAS2 ARSK BMP4 EMP1 MYH1 MEST MANSC1 TWIST2 FAM20B NLGN1 MID1 POLH MAP3K7CL SEMA5A TNFRSF11B NCKAP5 RIPOR2 ERBB3 C1orf53 RIMS1 NDFIP2 COPZ2 DOK5 MEDAG DKK1 PKP2 STS CRYAB SPOCK1 NR3C2 PDE1A ARHGAP20 NTRK3 MKX ANXA3 NKIRAS1 KLF2 TBC1D2 NPR3 LRRN4CL CDH6 NIPSNAP3A STXBP6 PDE1C SEMA3D PKP4 KAZALD1 LURAP1L NOG ATP10D DAB1 HSPB6 EDN1 PRR15 NALF1 ITGA4 GRAMD2B SVEP1 PCYOX1 VEPH1 ITGB8 SLC14A1 SLC7A14 COX7A1 FAM180A GIPC2 KRT18 DPP4 TRIM58 IGFBP5 GPRC5B IGFBP6 AKAP12 SMURF2 S100A4 IFIT3 IFIT2 EHBP1 KRT19 CLU ETHE1 IL1RAPL2 PAPPA2 ARHGAP29 SNX25 SECTM1 ANGPTL1 TMEM178B RALGPS2 HIBADH CD59 NAALADL2 SCN9A NIPAL3 FGF9 CNKSR2 EPGN RHOJ NTN4 NIPAL2 PLA2G2A LYPD6 PLPP3 PTGIS ADD3 ADAMTS5 ABAT ITPR3 OPCML PRELP TIAM2 TINAGL1 LSAMP RDH10 USP53 FLG MAP6 DOCK11 CTNNAL1 CITED2 MYH2 VASN THSD4 EBF2 OSBPL8 S100A3 NLRP10 BST1 ADAM33 DEPTOR ADAMTS1 AVPI1 LRRC2 AARD GPRC5A ADI1 SLC1A1 WEE1 CDH10 SSTR1 ROR1 SAMD12 MYOZ2 OSR2 NMT2 ADIRF OXTR ANKRD30B ADAMTSL1 ALDH7A1 POLR2L KCNK6 RCAN2 GREM1 SYPL2 DSEL PI16 KRTAP20-1 HCN1 WNT2 PTPRQ CFAP107 ANKRD1 IFIT1 LIMCH1 GREM2 GLRX C11orf87 CPA4

Column: 13287_2019_1370_MOESM12_ESM.xlsx-P4-Unnamed_5; 13287_2019_1370_MOESM13_ESM.xlsx-pHPL_ASCs-Unnamed_13
Genes (253): KLHL4 LPXN H3C8 POGLUT2 P4HA3 CAMK4 FRMD6 SLIT2 NDC80 HS3ST3A1 STC2 ZFP69B BORA BMPR1B TPM1 CCNB2 APAF1 PRC1 ADGRL4 DCBLD1 MICAL2 ENPP1 LPCAT2 NFXL1 BMAL2 STIL ELOVL4 GPAM MAP1B SCUBE3 NCAM2 SMS CRIM1 JPT1 CMC2 FTSJ1 PPME1 SGCG ZNF215 BRIP1 DSG2 F2R SPAG11B TRAM1 RNASEH2A CDK15 GNB4 TSEN15 SEMA7A FZD2 CDK5 TSC22D2 CFL2 SNRPA INHBA NT5DC2 FERMT1 STARD4 CENPE ATP10A TRIM6 FGF2 CSRP2 DTD1 CHN1 ACTBL2 PFKP COL11A1 TENM3 MYBL2 PLPP4 SGCD GLIPR2 RAP1GDS1 POSTN BCAT1 CTHRC1 CCDC34 BUB1 PRR11 TARBP1 TP53I3 RASGRP1 TANC2 HACD1 PRPS1 NETO2 KIF20A PSMD2 PDGFC PCDH9 HOXB5 DCUN1D5 GPSM2 MBOAT2 H2AZ1 ECT2 G2E3 CCNA2 KCNH1 C18orf54 CTPS1 SMC4 UBL3 COL8A1 SACK1G PLCB4 PMAIP1 MTPN SLF1 TGFBI ANLN CENPF NUSAP1 CCN4 SKA2 STX1B PPP1R3C SPAG5 DACT1 CDCA7L APCDD1L EMB OSBPL6 SEC61G NET1 SLC35F2 NDNF TSLIG3A HSPA13 LRRC15 SANBR GLYATL2 UCK2 MN1 GTF2E1 F3 KPNA2 EHD3 TENM2 TRAPPC3L FOXM1 CENPV ETV1 LOXL3 IGF2BP1 BAIAP2L1 CH25H PSPH CENPN ANP32E PUS7L KIF20B SIX4 GMNN RAB39B WWC2 CDH2 DLGAP5 INPP4B SSX2IP RRM1 MCTS2 KNL1 INTS13 NRG1 SPDL1 ZNF229 PFN2 EZR WNK4 DDAH1 PTPN14 DCLK2 MMP16 TMPO DZIP3 SLC6A15 SMYD3 PLEKHA2 TSPAN13 CCN2 PKIA LOXL2 LTBP1 ZNF280B TENM4 HAS2 MLLT11 KIF11 IGFBP3 LAYN SDC1 GPR180 CAP2 GLI1 COL10A1 SIPA1L1 PDIA4 HMGA2 OR7C1 CKS2 ULBP3 KIF18A PLEK2 IGF2BP3 EZH2 PHTF2 MRPL35 POLR3G SSR3 RCAN3 ARMCX4 SKIL HOXB2 PALLD EXOSC8 PAMR1 FHOD3 NTM GDF6 INSYN2B BEND6 ULBP1 HERC3 DOCK10 SERTAD4 MELK PPP2R3A UBE2T TNFRSF9 AADAT MATN3 DARS2 TPX2 NETO1 SPIN4 PLOD2 DRP2 GDF5 SLC2A1 GLI2 SV2A ATP1B1 H2AC14 BIRC5 ALDH1B1 NUCKS1 HOMER1 KIF23 TOP2A GNG11 NUAK1

Column: 13287_2019_1370_MOESM12_ESM.xlsx-P4-Unnamed_9; 13287_2019_1370_MOESM14_ESM.xlsx-A_stable_ASC_transcriptome-Unnamed_8
Genes (235): ACP5 CD86 APOC1 BCL2A1 KREMEN1 CD200 GPNMB MYO1F GPC3 C1QA NOTCH3 CD53 TTYH2 ITGAM PDE1B PLA2G7 FMO1 TNFAIP6 GUCY1B1 SPP1 ADAP2 HLA-DRB3 CYP7B1 CLIC6 RNASE6 AVPR1A CD200R1 JUP TREM1 ST8SIA4 FUCA1 ENPEP FPR3 SLC11A1 MGAT4A SORBS1 CCDC102B FABP4 APOD OLFM2 IGF1 PLVAP ECSCR FOLR2 LILRB5 FMOD AQP9 BTK LGALS9B HLA-DRA APOE NID2 ANGPT2 LYN ITIH5 ANOS1 PLXDC1 EPSTI1 PTPN6 CD93 PTPRC SPON1 CSF2RA EMCN TM4SF18 TMEM150C GLIS3 CD14 SLC37A2 HNMT GPRIN3 SLC7A8 PAG1 CD37 PTH1R SFRP2 TMEM176B CYP27A1 PIK3AP1 MPEG1 MXRA5 ELMO1 MRC1 OLFML2B PLXNC1 FGD5 PIK3CG SLAMF7 GPR183 LRRC25 PLBD1 TYROBP HLA-DPA1 LMOD1 PCDHB15 SNX10 CD84 TMEM86A GPR34 TREM2 HPGDS TNFSF10 NCF2 MT1F EDNRB VSIG4 MDK SLC16A10 AOAH TNFRSF1B CTSS RNASE1 DIPK2B LCP2 HLA-DRB4 CDH5 PDE3A CSF1R OAS2 CYRIA MARK1 FILIP1 ESAM GUCY1A1 LY86 CCL8 TLR1 LGI2 PECAM1 MSR1 PLEK AIF1 CHL1 LCP1 MMD C5AR1 COL4A1 STAB1 CD163 PLN FYB1 MYH11 ITGAX EPHB2 GBP4 TMEM176A SCG2 COL15A1 IGSF6 SEMA6B CLIC2 PPBP RAMP2 MME CCR1 IL10RA CXCR4 CPM LILRA6 C1orf162 MS4A4A CADM3 ARHGAP42 ABCA1 CD209 C1QC CD28 CD163L1 APLN ZNF385A DOCK2 CD74 ANGPTL2 NPL MERTK LYVE1 IL18R1 HCK OAS1 TSPAN15 AOC3 RSPO3 SPARCL1 NCF4 LAPTM5 GIMAP7 PLEKHG1 IL33R MS4A7 CD180 CYBB ALOX5AP LYZ PILRA SLCO2B1 C1QB MS4A6A PLTP SIRPB1 S100A9 BIN2 DYSF BCL6B PTGER4 BCL2 CXCL16 CLEC7A CMKLR1 PCDHB4 SUSD2 FLT1 GMFG CD4 STEAP2 APCDD1 CCL2 UCP2 FGF10 CPA3 ATP6V0D2 VWF KDR NCKAP1L ARRB2 IQGAP2 FCER1G COL4A2 PCDHB6 GGT5 PREX2 REPS2 KYNU IRF8 LITAF CPVL

Column: 13287_2019_1370_MOESM12_ESM.xlsx-P4-Unnamed_10; 13287_2019_1370_MOESM14_ESM.xlsx-A_stable_ASC_transcriptome-Unnamed_15
Genes (54): ALPK2 CASS4 LRRN3 SEMA3C GALNT5 ADGRG6 AK5 FRMPD4 WNT5A LRRC17 SLC4A4 LOXL4 MET SCN8A CDH13 TRPC4 F2RL2 SLC38A4 GLRB PRKCA ZNF154 TEK CPED1 DOCK5 ANO4 ITGBL1 FBN2 SLC9A7 TANGO6 DSP DGKI FOXD1 KCNK2 POPDC3 EPG5 RAB3B UCHL1 TOX DIAPH3 TMEM171 FMN2 SULF1 BNC1 ZNF671 B3GALT2 PRSS12 KDELR3 SKP2 FGF5 FOXL1 ASPM OSBPL3 GFRA1 NEK7

Column: 13287_2019_1370_MOESM12_ESM.xlsx-P5-Unnamed_1; 13287_2019_1370_MOESM13_ESM.xlsx-FBS_ASCs-Unnamed_8
Genes (291): CEP95 WAS SAT1 MMP13 KCNE4 PIM1 HLA-A BHLHE40 MDK HLA-F FOXP2 PTAFR PRICKLE1 PTGDR COL6A2 IRF8 RASGRP1 KIAA0040 PKNOX2 PARP8 MILR1 MRTFB EDNRA PCBP3 HEY2 ALOX5AP MPP1 HSD17B14 PTPN6 FOLR2 TIPE1 PRKX TRIB2 PLEKHG2 BIN2 CRISPLD2 SIGLEC9 CALCRL DOCK4 PDLIM7 TDO2 SNAI1 GAS7 ENC1 RASGRF2 ADAMTS4 FERMT3 NT5DC2 ITIH5 RNF144A OAS2 HMOX1 DPYSL4 NOX4 FIBIN PHC1 GADD45B LIPG ADAMTS9 HES1 ADAMTS2 TRAF5 MYH15 LILRA6 GABBR1 CXCL5 KIF26B KCNMB1 IL10 IRF2BP2 BMP1 PELI1 GPC6 KRTAP5-4 CH25H GCA CREB3L1 PREX1 GATM ZSWIM4 CYP2S1 NES PLAUR TSPAN13 MMP9 PTGER4 HTR2B ALDOC TSPAN2 IGSF21 TNS3 SNX10 JAKMIP2 SMIM3 INHBE FBLN7 VWF HEYL FHL3 MCTP1 PALMD GRK3 PTPRE ETS1 ARHGEF26 DLL4 ENO2 SLAMF8 KLF8 WSB1 TMEM86A MMP1 RFLNB KLF10 TLR2 DNM1 GPR84 RASGEF1B NBPF20 BCL6 HS3ST2 GNA15 GPR4 BEND5 SLC18B1 COL5A2 NETO2 C3AR1 HR THBS4 HAS2 MMP12 CADPS2 CCL11 GAREM1 SIRPB1 HBEGF CXCL3 SHTN1 NPAS2 CYYR1 IFI44 VAT1L ARSI KIF21B SLC7A2 TGFB1 PMEPA1 SDS CD82 SPMIP4 GBP1 PDLIM1 SLAMF7 COL3A1 KCNJ2 AGPAT4 RNF122 SEZ6L2 CD300LF SLC1A3 THEMIS2 PITPNC1 RAB42 FPR1 PCDHB12 COL5A3 MSC CLMN CLEC1A NFATC2 CD40 CHST1 TMEM119 ACVR2A RRAGD ACP5 RNF152 ANOS1 CPNE2 XAF1 H1-4 SPOCD1 AGTR1 PRICKLE2 ESAM GALNT15 SYTL2 ADAMDEC1 DCHS1 IL2RG IL3RA FZD3 PTPRN TNC BLNK IFI44L MMP3 ITGA5 ITM2C TGFB1I1 PREX2 HSD11B2 GIMAP4 JAM2 RASSF2 TSPAN18 ARHGAP25 INPP5D DKK2 ARG2 SIGLEC1 PARM1 CCL2 CORO2B SDK1 HERC6 PDZRN3 IVNS1ABP VAMP8 ATXN1 DDIT4 HMCN1 VEGFA GPRIN3 PDK3 TET1 C5orf46 VASH1 SERPINF1 MME HLA-DMA HSPA9 RASL10B SOX4 COL6A1 INAFM1 ADAP2 PLEKHH2 GXYLT2 SCD FRRS1 MYO1F HLA-B ADAM19 RNASE2 EGR1 CLEC5A STK26 UPP1 NRROS ITPKB PLAU SERPINA1 CD22 ST8SIA4 COL6A3 KIF13B CCL5 CD83 ZNF93 CLSTN2 ALOX5 SLC22A3 CD200R1 UCP2 INTS6L PRKAA2 SRPX2 ACTA2 LIF PIK3CG RUNX2 HEPH CTHRC1 RGS1 LZTS1 DCSTAMP SLC29A1 CCL4 NPY1R COXFA4L2 SIGLEC7 IL2RA IL18BP TEAD2 ZNF608 SORBS1 PLN SMO RASGRP3

Column: 13287_2019_1370_MOESM12_ESM.xlsx-P5-Unnamed_2; 13287_2019_1370_MOESM13_ESM.xlsx-pHPL_ASCs-Unnamed_8
Genes (437): PCDHB3 SLC35F6 IFIT3 APOL3 ADGRL1 PLPP3 FILIP1 CLYBL IGSF10 ID4 IFI30 FGF7 ADAMTS15 PRXL2C ANKRD6 OMG MTSS2 AOAH CLU ITGA7 GALNT13 YME1L1 CDC50B SYNGR2 SLC8B1 EYA1 RIPOR3 CYTL1 PDE4DIP PCOLCE2 HS2ST1 VSTM4 PARP12 PCED1A VIT PRG4 MAOA ROR1 MYCBP2 PLA2G2A SAMHD1 FRAS1 CSGALNACT1 PCDHB6 ANKRD29 CAMK1D LRRC32 IL6R FZD1 EVI2B MAP3K8 CEP19 CEBPA OSR1 ACSS3 PTGFR TC2N CBLB SLC27A3 PRELP CSF1 PLA2G5 SNTA1 HK2 SHC2 FMO4 CYP19A1 OAS1 MX1 HS6ST1 PLAAT4 ADAMTS10 TJP2 MED13L CFH IFI6 BTG2 PMP22 SVIL LACC1 ACE SNED1 PPL ADCYAP1R1 MT1M G0S2 IL15RA CFB OSMR PALM ITGA8 PDGFRL MT1G ALDH1A1 NEDD4L ADGRD1 PCSK5 F13A1 ZCCHC2 SLC19A3 PDPN PKIG KDM7A PLSCR4 ISM1 FST RDH10 MITF LDLR BMP4 SLC39A8 NCOA1 ENTPD1 GPRC5B TM6SF1 DIRAS3 ABCA6 PCDH18 ITGA9 DAPK1 FAXDC2 C1RL ACSL5 NAIP MYCT1 HLA-DQA1 TNFAIP2 PRICKLE4 FABP4 NFIL3 MAF SLC9A9 RETREG1 EVI2A TMT1A GSTM5 TNK1 NPC2 SNX9 SLC30A1 AMOT GLDN CYB5A ADAMTS1 TMTC1 TMEM140 N4BP2L1 SERPINB3 EPDR1 PTGIS TOM1L1 SOD2 SRPX CTSF SCARA5 GPC4 ADM IL1R1 KCND3 SPATA6 SMPDL3A PDGFD PCSK1 ZFP36L2 NTRK2 CTSL SLC37A1 LSP1 EFNA5 IL6ST LY75-CD302 FNDC1 SIRPA CPA4 ZNF280D FMN1 NTN4 MGP KMT2C PON3 FAM20A MAN1C1 FYN SELENBP1 PCDHB14 MYLIP PDCD4 ATP9A EPHX1 COL4A2 ARID5A LBP MANSC1 ITGB8 CD36 STEAP4 EEPD1 LPCAT3 ZNF704 IGFBP4 ZDHHC15 ENPP5 GEM TBC1D8 SLC27A2 ADAMTS5 TSHZ2 ZNF385A CABLES1 METTL24 EBF1 CTSD EFEMP1 REV3L GALNT12 CPXM2 OSR2 PPARG SLC25A27 LILRB3 TINAGL1 ENOX1 A2M CES1 RFX2 HUNK PODN ZDHHC14 GDPD5 RIPOR2 ADAMTS7 PCDHB2 SLC43A2 MARCHF3 RXFP1 SLC40A1 PRG2 C1R THBD SVEP1 CELF2 LGALS9 NPC1 CRYAB RNF13 HSD11B1 FCGRT INSR FAM13B SIPA1L2 CYP4V2 GINM1 SECTM1 CEMIP TMEM45A C7 ABCA8 CLEC2B ZNF727 MT1X SOBP EPAS1 ASPA LRRK2 TNMD PTGER3 WNT2 MEST STING1 ZFP36 ADCY3 AOX1 ATP8B4 CPXM1 PLIN2 ACSL1 JAG1 CXCL8 GCH1 SNX18 CCND2 TNFSF13 FNBP1 CACNB4 IL34 LRRN4CL FMNL1 CHRDL1 ABCA10 CDO1 CREG1 SOD3 PTPRG MASP1 F11R ENPP4 CD68 IFIH1 PDGFRA C1S PTGES RARRES1 CXCL12 PLD3 ELAPOR2 SYNE2 RAB39A PLXNA4 SLC2A5 CHI3L1 TGFBR3 KCNA1 FBLN1 TRAF3IP2 COL15A1 FOXO1 DCLK1 IGF2R TRANK1 H1-0 ATP2B4 DCN SYNE3 TNFRSF11B FAM174B FGL2 BST2 CNTN1 HLA-DQA2 SPRY2 PRKG2 FLOT1 MAP3K5 PM20D2 ABCA9 CYGB PCDHB16 TMEM255A TSPAN11 ARHGAP20 EMILIN2 TPCN1 SLIT3 TFPI ADGRF5 GPX3 PRUNE2 RNF130 MT1F KIT ARHGAP6 DEPP1 GBP2 IL18 MELTF NAMPT REPS2 ADRA2A ANTXR2 SYNPO2 ABI3BP C2 AUH ARHGAP28 ELN XPNPEP2 CDKN2C STOM TLR3 SFMBT2 FAM20C FXYD1 CCDC69 PFKFB3 IL33 CDC25B DTNA MEDAG PRRX2 ABLIM1 SFRP4 CD34 CAPN3 CDON GALNT16 CCN5 NID1 ADH1B NMI CARD6 CFAP69 SLCO3A1 LMO3 MRGPRF MYL3 ACKR4 PGM5 PDE10A RNF24 APBB1IP ENPP2 SERPINB9 SOS1 RIPK3 C15orf61 TNXB COL21A1 SLC43A3 SH2D4A SEMA4A DOK6 FBLN2 ZCCHC24 OLFML1 KDSR CYP1B1 PCDHB5 TLR4 MBNL3 CFD HLA-DRB1 PTX3 ARHGAP26 GAB2 C3 BTK HTRA3 PLAAT3 RUBCNL VCAM1 ENG KCNJ15 FMO2 TPRG1 GDF15 KREMEN1 DAPK2

Column: 13287_2019_1370_MOESM12_ESM.xlsx-P5-Unnamed_4; 13287_2019_1370_MOESM13_ESM.xlsx-FBS_ASCs-Unnamed_14
Genes (220): MKX GYG1 NALF1 SAMD9 PLCE1 HIBADH NPR3 AFAP1 GPRC5B BMP4 CAVIN2 PI16 SLC7A14 KCNK6 TNXB SPTAN1 NTN4 GPRC5A KRT14 BEND6 ERBB3 MARCHF4 IL1RAPL2 DOCK11 ADI1 LURAP1L BMPER EVI5 S100A4 GALNT16 EPGN ROR1 PTGIS EPHA4 LIMCH1 FLG BST1 ADIRF SVEP1 STK32B SYT15 KRT19 RRAS2 NLRP10 CYTL1 IL20RA BCHE ATP10D CITED2 GREM1 PDE1C IFIT3 NT5E NRK SEMA3D PKP4 NR3C2 MYBL1 NLGN1 TJP2 DSEL NTF3 DYNC2H1 CRLF1 PAPPA2 RIPOR2 FAM180A CDH6 PDE1A OSBPL8 ST3GAL5 ADAM10 SLC14A1 RALGPS2 AHNAK2 HOXA11 SCFD2 ELOVL6 VEPH1 HSPB7 CDH10 POLH KIAA1549L ITPR3 ADAMTSL1 IGFBP6 LACC1 AP1S3 ETHE1 ATP8B1 TNFRSF11B GREM2 ADD3 SERPINE2 ANO4 TRIM58 COMP ANKRD1 AARD MEDAG LRRN4CL DNMBP LHX8 FNIP2 VASN IFIT1 USP53 C11orf87 UXS1 ALDH7A1 KRT18 NCKAP5 DST IL1A CD59 BMP6 CNKSR2 ATP2B1 GAMT NAALADL2 COX7A1 IGFBP5 TBC1D2 ADAMTS5 LRRC8D ADGRD1 KRTAP20-1 ITGA6 MYOZ2 GAS6 FAM20B WEE1 ALCAM TTPA COPZ2 DOK5 ITPRID2 SEMA5A SYPL2 BAMBI ANXA3 CLDN1 CYP2U1 SAMD12 NMT2 EMP1 ARHGAP29 PTPRQ ADAMTS1 GIPC2 RCAN2 ARSK CNKSR3 WNT2 KCNMA1 NKIRAS1 MGLL POLR2L DAW1 FGF9 TWIST2 SBSPON MID1 RABGEF1 SERPINB2 NIPA1 CD109 SPOCK1 CDH1 RGS7BP ASAP2 CNTNAP1 NDFIP2 PTPRB KCTD16 CLCN5 PHACTR2 CPA4 PRELP RIMS1 SLC1A1 BDNF C1orf53 ANKRD30B ANKRD37 ITGB8 HAPLN1 NTRK3 CTNNAL1 STS DEPTOR GLRX MEST CCND1 AVPI1 PPL DPP4 OXTR SNX25 NIPAL3 CELA3A EHBP1 TANGO6 RHOJ KIRREL3 TRNP1 SMURF2 DMD SFRP1 TIAM2 COBLL1 FAABTP TINAGL1 SLC12A6 PKP2 PAPSS2 MANSC1 HSPB6 EDIL3 TMEM178B

Column: 13287_2019_1370_MOESM12_ESM.xlsx-P5-Unnamed_5; 13287_2019_1370_MOESM13_ESM.xlsx-pHPL_ASCs-Unnamed_14
Genes (318): GDNF GLIPR2 BMAL2 QPCT LCTL GPSM2 MYH9 HOXB2 INHBA ZBTB18 LOXL2 SIX4 GDF5 TOX HS3ST3A1 SERTAD4 ZNF215 RASGRP1 MELK ULBP3 P4HA3 NET1 AK5 TK1 CTHRC1 HELLS ORC6 IGFL3 AURKA FRMD5 DACT1 MPP4 EHD3 GINS2 HAS1 TMEM237 FGF2 GGH PFN2 C18orf54 CKAP2L F2R CENPV MAD2L1 TRAPPC3L PPME1 CCN4 DARS2 PPIAL4A BOLA3 NEDD4 SPAG5 KNL1 TANC2 POSTN DONSON KIF18A KIF11 GLYATL2 KCNH1 DLGAP5 PITX2 CENPE CRIM1 F3 FANCB TTLL7 MT1A MCM8 SEL1L3 CEP55 SHCBP1 GPAM TPM1 KNTC1 COL10A1 SGCD TSLIG3A SLC8A1 COL8A1 KIF2C MYOCD NT5DC2 TICRR DBF4 FIBCD1 KIF23 CENPF NAV3 TSEN15 RCAN3 CDA CDC20 PAMR1 TFB1M NETO2 SGO1 SDC1 LIMS3 CIP2A TYMS KIF20A DSG2 LTBP1 TRHDE DRP2 HOXB5 EZR POLR3G ZNF229 PBK RAP1GDS1 CCN2 WWC2 MOSPD2 BIRC5 HLX H2AC7 MN1 ITGA2 ZWILCH CEP97 MACIR SUGCT TOP2A APCDD1L H1-5 DDAH1 MATN3 RRM1 CDC42EP3 FRMD6 SCUBE3 DTYMK TTK ADAMTS6 SLC6A15 JPT1 RUMY3 KRTAP2-3 SPDL1 CKS2 CDK1 H2AC17 POGLUT2 TLCD1 LIG3 ALDH1B1 NTM PLEK2 DCBLD2 RRM2 KIF14 CSRP2 NBPF19 AADAT LMNB1 GTF2E1 PCDH7 SMYD3 CENPI SMC4 SGCG MBOAT2 DZIP3 ADAM19 DNAJB4 SPIN4 PTPRF PMAIP1 SSR3 ERCC6L C2CD3 SLC2A1 GLS TSC22D2 RPGRIP1L SACK1D APOLD1 COL11A1 GNG11 MTHFD1 SKA3 PCDH9 IGFBP3 DCBLD1 H2AZ1 SEC23B CCNB1 TGFBI HOXB3 MLLT11 NDNF STIL CENPK COG6 PLOD2 JCAD UBA6 BUB1 ADGRL4 SACS HAS2 SKA1 TNIP3 ZNF280B SPC24 CSRP1 TBC1D8B SSX2IP GJC1 SLC35F2 HERC3 LPXN PDGFC FTSJ1 NCAM2 BLID CCNB2 NEIL3 BRIP1 UCK2 TMPO DEPDC1B LAYN UBE2T PUS7L FERMT1 NDC80 DOCK10 CFL2 PALLD SLF1 LRRC15 NRG1 MSI2 GNB4 MICAL2 STX1B CENPO TRIP13 NETO1 GMNN ATP10A VAT1L FZD2 G2E3 FGD6 EMB SIPA1L1 POPDC3 NUAK1 MMP16 ENPP1 PSMD2 UBL3 IGF2BP1 ATP1B1 STARD4 NUF2 NFXL1 ARHGAP11B GPR180 SLIT2 NEK2 LPCAT2 FHOD3 CAP2 ARHGAP11A GTSE1 BAIAP2L1 DEPDC1 GPR85 SKIL ANP32E PPP2R3A LOXL3 PRC1 CDK15 GDF6 PFKP BHLHE41 CMC2 NCAPG NUSAP1 ANLN MTPN NXN PLCB4 APAF1 TPX2 ZFP69B TSPAN13 OXCT1 PTPN14 FKBP14 TENM4 EZH2 LACTB KIF20B ARMH4 PLK1 INPP4B PRPS1 OSBPL6 CDH2 ACTBL2 IGF2BP3 CDCA7 ETV1 PALS1 DCLK2 SYDE2 PLPP4 TRIM59 CHN1 MKI67 WNK4

Column: 13287_2019_1370_MOESM12_ESM.xlsx-P5-Unnamed_10; 13287_2019_1370_MOESM14_ESM.xlsx-A_stable_ASC_transcriptome-Unnamed_9
Genes (234): ANGPT2 SLC37A2 NCKAP1L C1QA PLPP1 HCK HLA-C TNFAIP6 MX2 PDK4 OGN AVPR1A APCDD1 TGFB3 FCER1G RARRES2 EFNB1 PIK3AP1 PAG1 CD84 CLEC7A ITGAM CD37 SLAMF6 RNASE1 LGI2 FYB1 FPR3 SLC16A10 SLCO2B1 GBP4 MS4A7 PILRA CD209 SPRY1 NPL CCDC102B TMEM176B CD163 CXCR4 SERPING1 CPM AOC3 ECM2 IGF1 CHL1 APLN C1orf162 FMO1 ITIH5 FMOD P2RX7 CPVL TYROBP SUCNR1 EMCN HNMT CCL8 MS4A6A C1QC MYH11 CAPN6 FOSB CD86 SLC7A8 STAB1 CLIC6 CD14 GUCY1B1 TTYH2 CCL13 CD180 PLXDC1 SPON1 OLFML2B PPBP C5AR1 NCF2 FCGR2A PCDHB15 IQGAP2 GPR34 PLXNC1 FGD5 TNFRSF1B PLA2G7 LRRC25 COL4A1 TMEM150C LYZ MPEG1 LYVE1 LYN EPSTI1 BCL2 NID2 STEAP2 HLA-DRA TREM2 APOC1 APOE IFITM1 CYP7B1 NR1D1 RSPO3 MERTK CDH5 FGF10 BMP2 BCL6B ENPEP GUCY1A1 DYSF ALPL ITGAX CLIC2 DAB1 SPP1 MS4A4A GLIS3 PLEKHG1 MXRA5 EDNRB CD28 TREM1 IL10RA ARRB2 GPNMB LCP2 SLC11A1 CPA3 PTPRC TSPAN15 OLFM2 SUSD2 GPR183 AQP9 IL33R CSF2RA ARHGAP42 CTSS CD163L1 SCG2 PECAM1 NOTCH3 SFRP2 HLA-DPB1 MBOAT1 SEMA6B DUSP6 PTGS2 TNFSF10 NCF4 SELENOP LILRB5 DOCK2 RASD1 CADM3 PLVAP JUP EGFL6 IGSF6 GHR PCDHB4 PDE3A SMOC2 TMEM176A ELMO1 HAVCR2 VSIG4 CD53 TM4SF18 IL18R1 SYK MMD LGALS9B CYRIA PDE1B HLA-DRB3 HLA-DRB4 MAFB CD93 CSF1R ABCA1 AIF1 LAMA4 KDR LITAF PTH1R ATP6V0D2 APOD LCP1 BCL2A1 TLR1 SOCS3 GGT5 PRXL2A LAPTM5 PLEK GPC3 CCR1 CMKLR1 ECSCR RNASE6 LY86 LMOD1 HLA-DPA1 SULF2 GMFG COL14A1 ANGPTL2 CXCL14 MRC1 RAMP2 DIPK2B MSR1 EPB41L4A S100A9 MGAT4A CYP27A1 C1QB KYNU CD4 CYBB EPHB2 FUCA1 CD74 CXCL16 MARK1 PLTP SPARCL1 PLBD1 HPGDS DSC2

Column: 13287_2019_1370_MOESM12_ESM.xlsx-P5-Unnamed_11; 13287_2019_1370_MOESM14_ESM.xlsx-A_stable_ASC_transcriptome-Unnamed_16
Genes (76): SSTR1 GRAMD2B TENM3 ITGBL1 KCNK2 SEMA7A SAMTOR WNT5A DGKI ZNF154 GLRB FGF5 INSYN2B ECT2 TMEM171 GFRA1 KDELR3 F2RL2 ASPM TRPC4 EPG5 THSD4 DSP CKAP2 KPNA2 MET OSBPL3 TEK LOXL4 SLC4A4 CDH13 OPCML CASS4 NEK7 SCN9A SCN8A FMN2 CENPN MYH2 SKP2 PRSS12 MOXD1 ADGRG6 UCHL1 ITGA4 B3GALT2 FZD6 BNC1 CPED1 PPP1R3C SEMA3C PRR15 H3C8 LRRC17 SULF1 DKK1 DOCK5 CDCA7L TENM2 RAB3B ESCO2 LRRN3 GALNT5 SLC38A4 NALCN FRMPD4 PRKCA ALPK2 CCNA2 DIAPH3 SLC9A7 HACD1 FOXL1 FOXD1 FBN2 KRTAP1-5

Column: 13287_2019_1370_MOESM10_ESM.xlsx-P0_-_P1_Downregulated-p-value; 13287_2019_1370_MOESM11_ESM.xlsx-P0_-_P1_Downregulated-Unnamed_0; 13287_2019_1370_MOESM7_ESM.xlsx-P0_-_P1_Downregulated-Unnamed_0; 13287_2019_1370_MOESM6_ESM.xlsx-P0_-_P1_Downregulated-p-value
Caption: passage (P1 to P5) when compared to P0 in FBS-ASCs (Table 4; Additional file **10**)  Gene ontology terms for ASCs expanded in FBS between P0 and subsequent passages. Complete list of enriched GO terms for FBS-ASCs between P0 and subsequent passages (P0 - P1, P0 - P2, P0 - P3, P0 - P4, P0 - P5). This data relates to Table 4. (XLSX 1145 kb)
Genes (1898): TFRC HSPA9 FAM110C POLR2E INSM1 RPS28 MYL6 H3-4 STX5 EIF1B H3C10 SNAP25 STS ANAPC15 DSG1 CDC73 EIF4A3 SEC61B CDK6 CUEDC1 ACTBL2 EYA4 BAIAP2L1 KRT16 STAT2 SLC25A3 BAG6 VASP FOXE1 DDX19B DNAJB1 HEXA LIG4 FAM91A1 ICAM2 MINDY3 EEF1E1 LPP CRIM1 TMEM130 NEBL LRATD2 ARCN1 PDLIM5 SLC38A1 FGF20 NUMBL PACSIN3 H2AC6 TRAF2 CDKN1C CDKL5 EDN1 HTR2A HDAC2 RPS5 ATP2B4 OFD1 SPTBN1 PARD6G ARHGAP23 PI16 CASP2 NDUFS3 TPD52 CD99 HMGB1 PDLIM7 TRADD NR3C2 NLRP2 H3C15 ITGAV PPP2CA FCF1 LRPPRC SLC1A5 TJP1 DSC2 FLII RNASEH2B POF1B B3GALT2 USP6NL SNX9 SCARA3 RPA2 H4C12 USP9X VPS35 UGT1A10 BYSL MPZL1 GFAP KRTAP19-5 RNF2 CLIC3 TUBA1C GTF2F2 TPR MYH10 H3C1 CPA2 FBXO4 RBL2 SMAD7 GLRX3 TMC3 NTAQ1 FAF2 UBE2R2 ESF1 ERBIN MID2 ZSCAN1 ZNF326 FTH1 SND1 GZMM PEAK1 ARHGAP1 ZNF746 CTNND1 ATIC RPL23A H3C8 GOPC SIRT1 SNX1 CKAP5 ZYX SPTAN1 HDAC3 UBTF SSTR1 RGS7BP CST9 SDHB PFN1 VCPIP1 RAI14 GABRA5 TXNIP RANGAP1 EPN2 CDH3 ARF1 CDKN2A PTPRK PSMA6 RBX1 ABLIM3 ARFIP2 FGF9 SEMA3C ABLIM1 ALAS1 CASP7 CCSER2 FES MCM7 SHISA3 ADAM2 FOXRED2 GTSE1 GNPDA1 ST8SIA4 SMAD1 NHS JADE1 GCN1 GOLGA3 LCP1 TNFRSF19 FLNB ACTR2 CNTROB TECR PRDX1 HEATR1 H4C8 KCTD12 H3C2 SPN NSUN2 PBXIP1 TSC22D4 ARGLU1 UBE2NL RPL10A FAM25A ESYT2 EPB41 PPP2R2A ANKRD1 FAM180A RPS26 GTF3C4 PTCH1 DAAM1 LONP1 RCHY1 COBLL1 PSMD14 CD81 ICAM1 EFNB1 RNF144B SCYL2 ANKRD37 CCDC146 EIF3I MBNL1 LMNA UBA52 ITGB3BP PSMC6 ITGA3 RELA IVL DSP NOLC1 RPL6 BMP4 PACSIN2 TLN1 ZC3H15 CRYAB UPF2 RPL24 ARFIP1 TSC2 RPL23 GDF5 SNX2 CAPNS1 WDR1 FABP5 MCM10 ACTN3 MGARP RPL35 H1-2 EMD RUVBL1 EIF5A2 CAPG CDH6 CCT8 PLSCR1 UBE2V1 TMOD3 RAC2 HSPD1 CCDC120 PSMA5 GMCL1 HDAC1 PPID EPHA2 RPS19 ITGA6 ITGB1BP1 MAP4 RPS4X H3C11 PKM CDC42EP4 FN1 ZFYVE1 CNTRL SLC25A4 S100A11 RIPOR2 PDCD10 TP53BP2 PKP2 TNXB ERBB2 TMPO PRELID1 FAS HSPA4L CORO1B MRPL43 GLIS3 HAPLN1 PPIA MET RPL7A PCDH1 EXOC8 GPS1 SNRPD1 SUV39H1 RPL34 ITGAE RPL29 TMEM109 NOP56 PLEKHA1 TPD52L1 TIMM13 HSPB6 ANLN ASB6 YWHAZ PRKCA UBAP2 SIRPA CCDC8 TUBB2A PLEKHO2 CDH16 NQO1 RELL1 CDH13 HBA1 JCAD PA2G4 NEK7 AHNAK TRIP11 PAPSS2 HBE1 HK2 RPL14 MID1IP1 BCL2 PDCD6IP ACADVL ISG15 CPSF7 LPAR6 ADD1 DLG1 AHI1 LGALS9 KHSRP L1CAM CDH1 VTN HERC5 VDAC2 EIF5AL1 PDE1A NEFL PPP2CB LGALS1 SHMT2 MTMR9 CD40LG NAF1 CLIC4 DAB2IP MYL12B EHBP1 POT1 UBL5 XRCC6 TGFBR1 KRTAP2-3 COLQ MATR3 WASF2 H3C3 LARS1 KHDRBS2 RPS17 KLF4 ACTA2 MSH6 FBXO6 RAB8B CAMK1 MEMO1 TJP2 CEP250 SEC22A TNFRSF1B KIDINS220 IARS1 PIAS3 RHOC AR ZNF185 SNX25 MYH2 SHANK2 ARFGAP2 ADAM17 NTPCR SYNJ1 SMARCD1 FAM110A UBA1 ACOT7 HYCC1 RPS21 MYL4 DDR2 RAB7A EFL1 PKP3 MARS2 MARCKS RANBP1 TSC1 ARHGDIA RALBP1 ID3 USO1 CD4 BBS7 MELK E2F1 SIRT7 RAB5C RBM14 SHROOM3 HACD1 LZTS2 SYT15 UBR4 MYO7A TANGO6 ABL2 GABPA NIPSNAP3A SCYL3 LINGO2 RABL6 NPR3 CEP152 SDC2 PACSIN1 CARD11 NFKBIA TUBA3C SPAG5 ACAA2 TRRAP SYNCRIP TRIM28 MRAP2 MAP6 XPO1 PLS1 LRRC7 SEH1L NOP10 AAK1 CAVIN2 ACP1 KRT8 SDHA H2AC8 EPB41L3 DVL2 ATP8B1 H2BC9 TRMT61A ITSN1 MACF1 EP300 SCN3B DLG3 CDC5L EVPL PIDD1 TINAGL1 KLF2 CCDC51 VEZT DLK1 MDC1 CDK5 ACTB H4C4 ILK MYH14 PRMT1 H2AZ1 H4C15 TFG PSMA3 GIT2 CNN3 STOM UBE2N CNOT12 PPL ABCE1 ARHGAP18 EIF3E NUMB MCM3 PCNA CUL3 HRAS PCM1 SNRPD3 LRRC57 SYAP1 SYNPO JAK1 CGN XPNPEP1 MCC NLRP10 ELAVL1 NEDD4L PPHLN1 TNFRSF10B TMEFF1 ZBTB1 EFTUD2 RPL10 RPS16 SKP2 H1-5 NDRG2 SSH3 NDEL1 IGF2BP2 IL6ST YWHAG RPA3 CASP6 DLG5 F11R PRKAB1 DDX5 PRDX3 DNAJC10 KIF5B GPX4 GGA3 EIF4G2 ITPRID2 H4C3 GDI2 HTT PAK4 RTCB DGCR2 TWF2 TTC9 PARP1 HNRNPD STX4 KIAA1549L HNRNPH3 EIF4G1 PPIH TOP1 UBAP2L PGM1 PALM3 TNPO2 RHOD LMNB1 ENAH MRPL11 CASP12 EIF3B SFPQ CCT2 SEPTIN9 TYMS SMURF2 RPL36 GPRIN1 NDUFA2 NT5E CDC23 TPD52L2 CSNK2B OSBPL8 STXBP6 SYT7 STBD1 ASAP1 FZR1 KRT9 EPS15L1 CAPZA1 PPP4R3A EIF3A JUN HNRNPA2B1 CC2D1A YWHAQ ALB PTPRJ HNRNPU SLC39A4 CHMP4B G3BP1 IGFBP5 SLC4A7 VAMP8 CDH18 PDE4DIP CTNNB1 SF1 PIN1 CBLL1 PARK7 SEMA5A BMPR2 PKD1 WNT2 PSEN1 HP1BP3 HNRNPA1 TOP2A FMN1 C11orf87 MAPRE1 BCL2L1 FADD NHP2 FCGR2A STEAP3 B4GALT4 GOLGA2 SORD RAN DDX1 PATJ RHOJ NIBAN2 ALK F2RL2 HDLBP TUBGCP4 NKIRAS1 DEDD CEMIP2 HNRNPAB PDHA1 LDHB MYO6 ITGB8 SNRNP200 HGS FLG UCHL3 GLRB YAP1 RPL26 SRM RAP1B CEP43 ACTN4 DSG2 CEP128 NECTIN1 EIF4E KRT34 RCAN2 PTK2 DCC SPAG1 GOLT1B H2BC5 LRRFIP1 PDE1C TACR1 SPECC1 TRIM29 AHNAK2 HBA2 PNKP YWHAE GIPC1 GOLGA5 BCL7C TMEM52B HSP90AA1 CSE1L MRPL12 MICALL1 RCC1 TUBB4B CEP170 HBG1 H4C16 REV3L SKP1 CUL1 OVCA2 RFC1 KRTAP1-5 FMNL2 CAST MARK2 LBR EED CSTA TRAPPC2 NUP93 SCN2B ACOX3 TENM3 TCERG1 DDX20 SELL HSPE1 SLC25A5 IPO5 PLSCR3 CDKN1B C1orf198 TAGLN2 VASN AP2B1 FUBP1 EIF3J TUBB PABPC1 NUDT21 SMAD3 AJAP1 CXADR ELMOD3 HNRNPR TUBA1B CEP120 PIAS4 TBC1D2 PSMB1 PRELP TRAPPC6A ILF2 HNRNPA3 VAMP3 NEDD8 BAD NME7 RPGRIP1L MPP3 EFR3A NCOA1 TNFRSF1A PTBP1 NAP1L4 DAZAP1 RPAP2 H4C9 TTN TGFBR2 PSMD4 PPME1 CSNK1D HLA-B PARD3 PAK6 CUTC CAPN1 PLEKHA6 MACROH2A1 TNPO3 NFASC UBR5 IRAK1 NUP214 TXN2 TP53BP1 ELL2 H3-3A RTKN2 H3C14 PPM1B CROCC U2AF2 ZFYVE16 UBQLN4 FGFR1 SUSD3 MCM2 SNX3 RAB10 MRPS22 IGF2R SNCA KIAA1671 ARHGAP29 PAICS BUB3 PIK3R1 TTK KRT14 SEMA3D SORBS1 NHSL1 DGKQ PPP1CB RUNX2 ADAM9 NPM3 FUBP3 PRKDC UBFD1 RAB5B LYZ COL17A1 UBE2E3 PLEKHA7 CHD4 GSDME CYP2U1 BRCA1 RTN4 CD83 SCGB1D1 ADGRD1 TELO2 CCNI FYN TRIM25 ABCA2 ATP6AP2 RPL27A HERC1 TIAM2 HYPK HSPB8 PRDX6 CNBP CTTN RPS6 EGFR SEMG2 MYH9 EVA1C FSTL3 EEF1D PSME3 SSRP1 SMARCA2 CUL7 LDOC1 ARHGEF16 RPL21 PON2 CRYZL1 ADD3 GAPDH MRE11 TIGD5 CLTA CRYGD IQGAP3 RABEP1 FRMD1 STIP1 SORT1 P4HB ATP5ME NINL PRKCE COPA NUDC CTSB BAIAP2 UBE2D1 SRP9 STK36 CLEC3B RDH10 CTNNA1 KLF5 SNRPF H2BC14 SIRT6 SCARB1 NIPAL3 PLEKHA2 ARHGDIB VARS1 ALDOA HEATR3 CASP10 ERBB3 RUNX3 H3C13 RPL13A ANGPTL1 RPS14 GRAMD2B CALD1 NECTIN2 TTC9C H2BC15 PRKAG3 ECE2 INS RPS20 GLRX MAPK8 DES ENPP6 NHERF1 PTPN1 SLC1A1 PCMT1 SMR3B SCRIB LRRC59 AKAP8 ATP2B1 ICAM3 OXTR FSCN1 EPN3 GSK3B H2AC25 TCHH ECT2 PAFAH1B3 CAP1 NOTCH3 RFC2 USP8 CRYAA ABRAXAS2 RNF11 RLIM MACC1 TGM2 PKN2 WDR77 MYLK2 RPL13 RPS15A UCHL5 KAT2B VCL MC1R SPART ZG16B PXN PLIN3 RPA1 GREM1 RPL15 NAAA DOCK9 CDC14A FLOT1 EEF1B2 ANKRD17 AP2M1 RPL36A TAF1 CBL SEC16A FAM171B FRS2 RAPH1 TAFA4 COPS5 COPG2 OTUB2 VEGFA BBS1 DYNLL1 BRINP1 MARVELD2 NUP210 TIA1 JUP SEC31A CLK2 DAPK1 OTUD6B RBM24 INTS14 TSR3 AK2 STARD5 SGMS2 HSPA5 JPT2 EIF4B KRT15 ZBTB42 WFDC1 CS GSPT1 DTNBP1 NALCN OLA1 CHMP2A MAP1B HEBP1 CDK15 OAZ3 NAGK HSPA4 AIMP2 FH PALLD TMEM87A ORC5 POLR1B RAC1 RANBP9 BTBD8 SACK1B AGFG1 CCNYL1 UBC HNMT MIA2 LYPLA2 PPP1R13L CDK4 USP7 MAPK11 ESYT1 SBSN SEC24C ESRRB PICALM LRRC4C AK1 GM2A NEDD9 KLHL40 STAT1 ATP10D SMCHD1 PRSS2 EPRS1 PHB1 SCLT1 H2BC18 UBE2D4 VCAM1 TWF1 STMN1 CIAPIN1 CAMKK1 DBNL GRN MPV17 UBTD1 ASB5 ACTG1 ANXA4 CASP9 TRAPPC9 PSMC3 FGL1 RAB3IP SLC2A14 BOLA2B ADORA2B BTD SLC16A3 MRTFB UPF1 JPT1 PGRMC2 PABPC4 CIP2A XRCC5 USP32 ENO1 CRYBB2 SNAP29 COPS6 PTPA CFL1 NCKAP5 ACAD9 PAG1 RPL36AL ARID4A SHTN1 PFKL RPL37 UBE2W AFDN FARSB LDHA POLR3A INAVA MRPS23 ISYNA1 PHACTR4 KCNK6 MYBL1 ACAT1 APRT PYCR1 PPP2R1A DEPTOR FER APOC2 IFT57 GNA12 RB1CC1 CLMN ITGBL1 LPL NAV2 SNRNP70 SLAMF1 PSMD7 EIF2S1 FAABTP TOMM34 BTNL8 CCDC43 ADAMTS1 ATP5PO ABI1 H4C14 PHB2 SET CRK H2AC4 MBLAC2 USP15 METTL21C KIAA1217 ACO2 FOXD4 H4C13 LALBA AHSA1 TBC1D22B PPA2 SMURF1 SP1 SCEL SIPA1L3 PPP1R18 FBXO21 TXNDC11 EXOC3 YWHAB MCM4 ANXA2 MYL9 PPIL1 GMPS SACK1H MTUS2 CAPZB PLS3 MAS1 PRKN TES MYL12A TP73 CACYBP HSPB1 UACA ERC1 CCAR2 TTLL12 MINK1 ARHGAP5 S100P CDKN2C MOV10 MAGI3 GPBP1 FBXO31 PLCB3 EFNB2 CCDC85B SYPL2 ROR1 TFPI2 KRT6A RPL38 MANSC1 NDFIP2 RBM3 WWOX GNB4 SF3A2 CHUK ACTN1 CRADD PHACTR2 CSNK1A1 STAT3 PSMD3 HNRNPK LARP1 RAD17 AVP COPZ2 PYGL DDR1 ALDH7A1 FRAT1 PRRC2C BZW2 SH3GLB1 IGF2BP1 USP2 LURAP1L ACTC1 RBM4 BCL7A MAGI1 FGF2 HNRNPA0 PNP ADCY9 PNN RIC8A DDX6 ALYREF SNRPA1 CLIC5 EHHADH LLGL1 ARF3 KRT72 GSTP1 DAB2 EPS8L1 CALR KRT10 MYO18A STK24 GLOD4 EIF5 DOT1L TRNT1 BAMBI DNAJC7 HYCC2 TMED7 DDX21 RANBP6 GMNN PKN1 SRI CANT1 SLC25A6 KRT18 SH3D19 FERMT1 NCK2 SRSF9 RPS3 ITPK1 USP53 CASKIN2 VIM MARK3 BCL2L2 HAVCR2 KANK2 SETD7 ATP5F1B BTRC ABCF3 HEXB SPTA1 RPL8 BID ATF2 EWSR1 H4C11 NHERF2 GRB2 DOCK5 KLK9 TUBG1 UBE2M MIF LGALS8 DYRK4 CCT3 HSPA8 PTGER3 SCGB2A2 MLLT6 CDKN1A MAPK1 NOTCH2 SULF1 RPS2 SERBP1 NRG1 OGFOD1 NONO C1QBP ITGB1 GPRC5A HNRNPDL SLC4A4 XG STK38 PSMC2 PGD CHMP5 PSMD2 ELFN2 OPCML NYNRIN FBXW8 RB1 RPS25 TARDBP NFKBIE PRDX2 EIF3L LOXL1 FOXA3 FBL CEP72 WIPF2 NAPA OBSL1 TXNRD2 AXIN1 UBE2I H3-3B SBSPON MCM6 NIPSNAP1 MIP PPIP5K1 CASP3 NEUROD1 SELP ARHGEF12 AKR1B1 SH3RF1 CCDC85C GFRA1 MDH2 DEFA1 KLK7 CCT6A RNF111 HSPH1 CHMP2B IL6R ID1 RPS3A ARPC4 CDK1 RPL5 ARHGAP21 NIPSNAP2 VAPB DARS1 ARPIN CLIC1 TNPO1 PSMB2 TMEM17 CRKL GOLGA8B RPS18 PHLDB2 SLIT3 TEK EZR BCAS3 NTRK3 EIF4H CNOT1 PHLPP2 TARS1 CA9 NXF1 IFIT3 ADGRG6 UTRN DAZAP2 HAUS1 MEDAG CCL22 SWAP70 IST1 AIMP1 CRYBG1 ASAP2 KCNK2 PALM2AKAP2 KAZN UBE2D3 BCHE GTF2F1 PPP1R13B DIABLO BOLA2 IL1RAPL2 STON2 PCBP2 FRMPD4 FAM167A RPS9 SH3KBP1 SUPT4H1 ARHGAP32 CCT4 PUM1 LYPD6B CFTR RPL4 VSIG10L COMP MARCHF4 MAST3 SH3GL1 PUF60 UCHL1 NDRG1 IGFBP6 NF2 LBH CCNB2 ARF5 TSPAN33 MB21D2 FBXL15 NEDD4 SACK1D MEOX1 GLS TRIM27 KRT1 NTRK1 RAP2B PDAP1 SLC12A2 ORC2 GOLGB1 XIAP HSPA1B MPRIP CD44 TCEANC RPS7 CCS PKP4 AARS1 KRT5 GCOM1 FKBP1A LMO7 HNRNPF HSP90AB1 PCBP1 B4GALT7 HBZ CUL2 MCM5 MAL2 IKBKG FGF5 CEP57L1 YKT6 KRTAP8-1 ZC3HAV1 CDH5 CCNDBP1 EEF2 TXNDC9 NDUFB4 VEPH1 EFHD2 PIK3R2 LENG8 NUDT5 POTEI SRGAP2 ARSK IQGAP1 NHSL3 FST SNW1 DNM2 TENM2 NUP188 FNBP1L DOK5 OCLN GPR135 RAB11B KLC2 RPS11 CTNNA2 H1-10 KCNN4 LDLRAD4 TRAF4 DAG1 UBE2L3 PDCD6 MYO1B PTPN23 CAND1 HSD17B10 H1-3 YARS1 SPRED1 UBE2E1 SKIL MKX SVIL ATP2B2 HNRNPM NSFL1C CAPZA2 DNAJB6 PIP5K1C PSMA7 HSPA1A NPDC1 EIF2S3 ODF2 ITGB3 RPL9 LIMCH1 EBNA1BP2 SMAD2 EMSY PSMB4 EPB41L4B ARPC2 RHOA DYNC1H1 THRA IMMT LTBP1 IRF8 ANXA1 DNAAF5 COPG1 ASNS FKBP3 ADAMTS5 DHX29 SEC24B DECR1 NOS2 APC BMI1 ELP4 HLA-C CAD FAM177A1 VMA12 PKP1 PAXIP1 FASN FRA10AC1 RPL17 PCDHGB1 CRLF1 DSC1 RDX IQCB1 DST SLC38A4 PTGIR GTF2B GAB1 VPS11 SNRPD2 KRT19 SPRR3 SNU13 BSG COG3 HSPB2 SLC30A1 EIF3K AP2S1 UNK RPS10 FGFR3 TTC7A LAD1 PAX6 NUCLEOLIN PAK2 HUWE1 LATS1 UBE2E2 NCOA3 ARPC3 ATAD3A CCND1 DBN1 CDC42 EEF1A1 COX7A1 RBMX TCP1 CAPS PSMB6 PRPF8 NUP205 FAM120A TIAL1 SCN5A MYOZ2 IDH1 HSP90B1 SAMD12 CRYBA1 MDM2 SMCR8 LYPLA1 RNF20 FMN2 DIAPH3 GNA13 KPNA2 SMAD5 NOTCH1 SLC9A7 LSR NECTIN4 YBX1 AURKA PDXDC1 CD2AP HNRNPH1 SRC SNAP23 ATXN2L ANK3 LASP1 CARMIL1 KLHL15 DVL3 EEF1G PKMYT1 RPL22 MPP7 RPLP0 PSMA1 OAT PAN2 PDXK ESR1 H4C6 TUBB2B DPEP1 NGF GALNT5 PI4KA INSIG2 VPS33A CRYGC RACK1 SCUBE3 BAG3 NPM1 WASL DIMT1 FERMT3 ARMC6 YTHDC1 CLTC NKD2 RPL30 ENTPD5 P4HA2 SERPINB13 NCK1 EIF2A UBB PRR15 DSC3 VHL DDX3X RARS1 SYK SF3B6 WWP1 AZIN2 NAT10 YES1 CEMIP MAPK10 RPL12 UBE2K KTN1 EIF4A1 LBP SMAD9 SNX5 EPB41L1 GREM2 UHRF2 ARVCF EHD4 MRPS21 DRG1 CDC42EP1 CASP8 SCGB1D4 TBC1D10B CNKSR3 CYCS DKC1 ASPH PSMC1 CDC27 PPP1R37 KPNB1 FKBP9 RPSA GIGYF2 SDCBP RPL11 SFN H4C2 SEPTIN7 PARVA PPP1CA BBS4 RAB1A DKK1 NRDC NAA15 TBC1D10A DDX42 SLC71A1 CDK2 TMEM216 CCT5 KDF1 EIF5A TNFRSF11B ORC4 HNRNPL SLC2A1 SLC9A1 BNIP3L MAVS STAMBP MANEAL SLK TANC1 LRRC4 THRB NFE2L2 GORASP2 EHD2 BZW1 DDX39B LUZP1 RSL1D1 ITGA4 H2BC13 EPS8L2 FBXO2 USP43 EPS15 EDNRA HNRNPUL2 DDX17 LHX8 RAB3B TRIM33 SOD1 MID1 SLC14A2 BAX EHBP1L1 FYCO1 CCM2 H2AC11 RPS24 ZDHHC5 AKR7A2 UBE2D2 ANXA3 SHB UNC45A EPN1 UQCRB PLEC SH3PXD2B LAPTM5 KEAP1 CANX STMN2 MYO19 RPS27A PRMT5 IGBP1 FLNA MRPS31 YY1 GAPVD1 MSN TMEM51 ANP32B FASLG GALNT16 HIP1R RPL18 NUDT16L1 VCP PLEKHA5 XPO5 ADGRL2 HSPB7 H4C1 N4BP1 FGFR2 KPNA1 KCTD16 PTEN SYNJ2 H4C5 SMAD4 PROM2 DHX15 ACBD3 DROSHA TP53 RPL28 PCDHGC3 MISP CLINT1 SPTBN2 FUS EHD1 AHCYL1 LDAF1 PSMB5 DENND4C CTNNA3 AP2A1 NALF1 PFKP SLC3A2 H3C6 WEE1 XRN1 LIMA1 CREBBP ILF3 MRPS7 H3C7 BBS2 INPPL1 HBG2 PPFIBP1 SRCIN1 GCNT4 SUV39H2 PRX HCFC1 RCN1 SMAD6 TRIP6 GABARAPL2 BST1 GEMIN4 TMEM139 CDCA3 YAE1 AKT1 NRK APP CNN2 ZSCAN20 GAS6 PECAM1 NGDN LSM3 PPP1CC HNRNPC PDLIM1 GSTK1 TEX29 SDC4 STIM1 VAPA SH3GLB2 CCT7 TKT SCYL1 ENO2 CAMK1D
